Gene lists read by software from the paper's tables and supplementary files (Rummagene). Names were converted to human gene symbols, whatever the organism studied; row order is not kept.

Genes (49): ACACB, ACSS3, ADCY2, ADCY4, ADCY5, ADCY8, ADH1B, AKR1B10, ALDH1A2, ALDH3B2, ALOX15B, AOC3, AOX1, APOBEC3A, ARSL, ASPA, B3GALT5, B3GNT8, B4GALNT4, CDO1, CEMIP, CES1, CH25H, CHI3L2, CMBL, COLGALT2, CSGALNACT1, CYP11A1, CYP1B1, CYP26B1, CYP27C1, CYP2A6, CYP2C19, CYP2J2, CYP3A5, CYP4F3, DCT, DIO2, DIRAS2, DNASE1L3, DNM3, DPYS, DPYSL2, DPYSL3, DQX1, DSEL, DUOX2, ECI2, ENPP5
Column: ijmsv22p0158s1.pdf-4-Symbol

Genes (35): PDE11A, PDE2A, PDE3A, PDE5A, PDE7B, PDZRN3, PGM5, PLA1A, PLAAT1, PLCB4, PLSCR4, PTGIS, PYGM, RAB38, RAB6B, RAD51, RASD1, RASL12, RDH12, RHOJ, RHOV, RNASE1, RNF122, SDC1, SDR16C5, SEPTIN4, SHOC1, SOD3, SPTSSB, SRD5A1, SRD5A3, ST6GAL2, ST6GALNAC3, SULF1, TGM2
Column: ijmsv22p0158s1.pdf-5-PDCD1LG2

Genes (37): AADAC, ABHD17C, ACACB, ACADL, ACAT1, ACOT11, ACSBG1, ACSL6, ACSS3, ACTC1, ADCY1, ADCY5, ADCY8, ADH1B, ADH7, AGBL2, AKR1B10, AKR1B15, AKR1C3, AKR1E2, ALDH1A2, ALDH1A3, ALDH1L2, ALDH3A1, ALDH3B1, ALOX15, ALOX15B, AMDHD1, ANXA1, AOC3, AOX1, APOBEC3A, ARL4D, ART3, ART5, ASPA, ASPG
Column: ijmsv22p0158s1.pdf-6-Symbol

Genes (12): ATP6V0E2, B3GALNT1, B3GALT5, B3GAT1, B3GNT8, B4GALT5, BBOX1, BCHE, BHMT2, C10orf90, CA2, CA3
Column: ijmsv22p0158s1.pdf-7-ASRGL1

Genes (52): CBLC, CDO1, CEMIP, CERS1, CES2, CHD5, CHI3L1, CHI3L2, CHST1, CHST2, CHST4, CHST6, CHST8, CLC, CLIC2, COLGALT2, COX6B2, COX7A1, CP, CRACR2A, CSGALNACT1, CSMD3, CTH, CYP1B1, CYP24A1, CYP26A1, CYP26B1, CYP27A1, CYP27C1, CYP2C18, CYP2C19, CYP2C9, CYP2S1, CYP2U1, CYP3A43, CYP3A5, CYP3A7, CYP4B1, CYP4F11, CYP4F12, CYP4F22, CYP4F3, CYP4F8, DDX25, DEGS2, DHRS9, DIAPH3, DIO1, DIO2, DIO3, DIRAS1, DIRAS3
Column: ijmsv22p0158s1.pdf-8-CA12

Genes (53): DNASE1L3, DNM3, DPYSL2, DPYSL3, DPYSL4, DQX1, DUOX1, DUSP26, ENPP1, ENPP2, ENPP3, ENPP6, EPHX3, ERCC6L, ESCO2, ETHE1, EXO1, FADS3, FAR2, FBXL13, FBXO27, FDXR, FKBP11, FKBP7, FMO1, FMO3, FMO5, FTCD, GAD1, GALNT13, GALNT14, GALNT15, GALNT16, GALNT6, GBP6, GCLM, GDPD2, GDPD5, GEM, GFPT2, GGT5, GIMAP7, GLT1D1, GLT8D2, GLYATL2, GM2A, GMPR, GNA15, GNAO1, GNAZ, GNMT, GPAT2, GPD1
Column: ijmsv22p0158s1.pdf-9-DNAH3

Genes (52): GPX3, GSTM3, GSTM5, GSTO2, GUCY1A1, GYG2, HAO2, HAS2, HAS3, HMGCLL1, HMGCS2, HPSE2, HS3ST1, HS3ST3A1, HS6ST2, HS6ST3, HSD11B1, HSD17B1, HSD17B13, HSD17B2, HSD17B6, HSD3B2, IL4I1, IYD, JPH2, KIF14, KIF18A, KIF5C, KIFC1, LIPC, LMO7, LPL, LPO, LYZ, MAGEL2, MBOAT2, MCM4, MGAM, MGAT5B, MGST1, MOGAT1, MOXD1, MPO, MRAS, MSRB3, MYH14, NAT2, NEIL3, NEU4, NEURL3, NLGN3, NOS1
Column: ijmsv22p0158s1.pdf-10-GPX2

Genes (53): NPR1, NUGGC, OLAH, OTUB2, PADI1, PADI2, PADI3, PDCD1LG2, PDE11A, PDE1A, PDE1B, PDE2A, PDE3A, PDE3B, PDE4B, PDE4C, PDE5A, PDE8B, PDZRN3, PGM2, PGM5, PHGDH, PITPNM3, PIWIL1, PLA2G2A, PLA2G4E, PLA2G4F, PLA2G5, PLA2G7, PLAAT1, PLBD1, PLCB1, PLCB4, PLCH2, PLCL2, PLSCR4, PNLDC1, PNPLA1, POLQ, PPIL6, PRODH, PTGDS, PTGIS, PYCR1, QPRT, RAB25, RAB30, RAB38, RAB3C, RAB9B, RAD51, RAD51B, RAD54L
Column: ijmsv22p0158s1.pdf-11-NOX1

Genes (53): RASL10B, RASL11B, RASL12, RDH10, RDH12, RECQL4, RENBP, RERG, RGN, RGS12, RGS20, RGS4, RGS5, RHOBTB3, RHOV, RNASE1, RNASE4, RNASE8, RNF148, RNF180, RNF182, RNF183, RRM2, SAT1, SDC1, SDR16C5, SDS, SETD9, SH3GL2, SH3RF2, SOD3, SPTSSB, SRD5A1, SRD5A2, SRD5A3, ST3GAL5, ST3GAL6, ST6GALNAC1, ST6GALNAC3, SULT1C2, SULT1C4, SULT2B1, TDRD9, TENT5A, TENT5C, TGM1, TH, TKT, TKTL1, TNNI2, TNS2, TOP2A, TP53I3
Column: ijmsv22p0158s1.pdf-12-RASD1

Genes (21): TRIM31, TRIM36, TRIM59, TRIM63, TRMT9B, TTLL6, TTLL7, TULP2, TXN, TXNDC17, TYMS, UBASH3B, UBE2C, UBE2T, UGT8, UNC80, VAT1L, VNN1, VNN2, WSCD1, ZDHHC15
Column: ijmsv22p0158s1.pdf-13-TRIM9

Paper: PMC11659834
